Paper: PMC12897860
Gene lists read by software from the paper's tables and supplementary files (Rummagene). Names were converted to human gene symbols, whatever the organism studied; row order is not kept.

Column: ijms-27-01563.nxml-Table_1-Gene
Genes (7): KITLG GAPDH VEGFA KDR CXCR4 FLT1 FLT4
